Paper: PMC7407823
Gene lists read by software from the paper's tables and supplementary files (Rummagene). Names were converted to human gene symbols, whatever the organism studied; row order is not kept.

Column: cells-09-01724.nxml--Gene_Name
Caption: identified and quantified using mass spectrometry and data search as described in Section 2. **Table 1**  List of proteins identified after co-immunoprecipitation with anti-PPIA antibody and mass spectrometric analysis. The identified proteins were quantified, and their amount is given in fmol. Listed are the potential interaction partners of PPIA under TGFβ1 treatment. These proteins bind to PPIA only under TGFβ1 treatment. The gene name, accession number in Swiss-Prot, molecular weight, entry, isoelectric point, and the amount in fmol are givenPPIAHNRNPURPS27ALGALS1RANBP2TRAP1FN1SERPINE1ATICICAM1SF3B1MYH10PPIBRAP1ARPS20AKR1B1BASP1MYH11RAC1TPD52L2ITGA5DYNC1H1EPRSALCAMSERPINB12SNRPFITGAVTHBS1PSMB1S100A10SKP1SEPQLASP1COPB1IARSHNRNPDLTPM2NRASCSTAFAM129AELAVL1PODXLHSP90AB2PEPHA2COL6A1TNPO1PITPNBPRDX3HSP90AB4PPFASEGFRPRKCSHPRPHIQGAP3HPCAL1GFAPRALBSMC4AIMP2RSU1RAB23COL6A2SMC2SUPT16HANPEPPYGBCADMCM2STAT2VARSPXDNMAP4MYOFKIF23PLOD2
Genes (72): COL6A2 MYH10 PPIB SUPT16H AKR1B1 LGALS1 COL6A1 FN1 PYGB ITGA5 MAP4 MYOF STAT2 SKP1 SERPINE1 HPCAL1 RAC1 PFAS PRDX3 NIBAN1 EGFR PRKCSH KIF23 COPB1 HNRNPDL SMC4 IQGAP3 PPIA ELAVL1 EPHA2 SERPINB12 PSMB1 PODXL NRAS VARS1 MCM2 S100A10 LASP1 RPS27A TNPO1 ALCAM ITGAV RAB23 PITPNB PXDN TPD52L2 SF3B1 SNRPF PRPH CSTA TPM2 PLOD2 THBS1 DYNC1H1 RSU1 RALB MYH11 AIMP2 BASP1 HNRNPU ANPEP CAD RANBP2 ATIC EPRS1 GFAP SMC2 IARS1 TRAP1 ICAM1 RAP1A RPS20
